Paper: PMC13639005
Gene lists read by software from the paper's tables and supplementary files (Rummagene). Names were converted to human gene symbols, whatever the organism studied; row order is not kept.

Column: 41419_2026_9082_MOESM2_ESM.docx-2-Gene_Symbol
Genes (18): SCO2, GLRX, ATP7B, SCO1, COMMD1, ATP7A, ATOX1, COX17, MT2A, COX11, MT1X, CCS, SLC31A1, MT1A, MT1E, SLC31A2, COX19, CP

Column: 41419_2026_9082_MOESM2_ESM.docx-3-Gene_Symbol
Genes (29): SLC7A11, FANCD2, ABCB1, ATP7B, MT1E, RAD51, MCL1, ABCG2, BRCA1, GSTP1, BAX, XPC, GCLM, POLH, MT1A, BCL2, XRCC1, MT2A, ERCC1, GCLC, PMAIP1, BRCA2, ERCC4, REV1, ABCC2, ATOX1, GSR, XPA, SLC31A1
